Paper: PMC11823053
Source: Rummagene, which extracts columns of genes from supplementary tables. Genes are given as human symbols even where the study used another organism, and not in the table's order.

Column: 12014_2024_9519_MOESM1_ESM.xlsx-S1-Unnamed_2; 12014_2024_9519_MOESM1_ESM.xlsx-S2-Unnamed_2
Genes (1219): A2M, ABL1, ABL2, ACAN, ACE2, ACP1, ACP5, ACVR1B, ACVRL1, ACY1, ADAM12, ADAM9, ADAMTS1, ADAMTS13, ADAMTS15, ADAMTS4, ADAMTS5, ADCYAP1, ADGRE2, ADGRG5, ADIPOQ, ADM, ADSL, AFM, AFP, AGER, AGR2, AGRP, AGT, AHSG, AIF1, AIMP1, AIP, AK1, AKR1A1, AKR7A2, AKT2, ALB, ALCAM, ALDOA, AMH, AMIGO2, AMN, ANG, ANGPT1, ANGPT2, ANGPT4, ANGPTL3, ANGPTL4, ANK2, ANP32B, ANXA1, ANXA2, ANXA5, ANXA6, APCS, APOA1, APOB, APOD, APOE, APOL1, APOM, APP, AREG, ARG1, ARID3A, ARPP19, ARSA, ARSB, ARTN, ASAH2, ASGR1, ATP5F1B, ATP5PO, AURKA, AURKB, AZU1, B2M, BAD, BCAM, BCAN, BCAR3, BCL2, BCL2A1, BCL2L1, BCL2L2, BCL6, BDNF, BGLAP, BGN, BID, BIRC3, BIRC5, BIRC7, BMP1, BMP10, BMP6, BMP7, BMPER, BMPR1A, BMPR2, BMX, BOC, BPI, BRF1, BSG, BST1, BTC, BTK, C1QBP, C1R, C2, C3, C5, C6, C7, C9, CA1, CA10, CA13, CA2, CA3, CA4, CA6, CA7, CA9, CADM1, CADM3, CALR, CAMK1, CAMK1D, CAMK2A, CAMK2B, CAMK2D, CAMKK1, CAPG, CASP10, CASP2, CASP3, CAST, CAT, CBX5, CCDC80, CCL1, CCL11, CCL13, CCL14, CCL15, CCL16, CCL17, CCL18, CCL19, CCL2, CCL20, CCL21, CCL22, CCL23, CCL24, CCL25, CCL26, CCL27, CCL28, CCL3, CCL3L1, CCL4L1, CCL5, CCL7, CCL8, CCN2, CCN4, CCN6, CCNB1, CD109, CD163, CD177, CD200, CD200R1, CD207, CD209, CD22, CD226, CD244, CD27, CD274, CD300C, CD33, CD36, CD38, CD4, CD40LG, CD47, CD48, CD55, CD59, CD5L, CD63, CD70, CD80, CD83, CD84, CD86, CD93, CDC37, CDC42BPB, CDH1, CDH12, CDH15, CDH2, CDH3, CDH5, CDH6, CDKN1B, CDNF, CDON, CEBPB, CFB, CFC1, CFD, CFH, CFHR5, CFI, CFL1, CFP, CHEK1, CHEK2, CHGA, CHI3L1, CHIT1, CHKB, CHL1, CHRDL1, CHST15, CHST2, CHST6, CKAP2, CKB, CKM, CLC, CLEC11A, CLEC1B, CLEC4M, CLEC7A, CLIC1, CLU, CMA1, CMPK1, CNDP1, CNDP2, CNTF, CNTFR, CNTN1, CNTN2, CNTN4, CNTN5, COL18A1, COL23A1, COL8A1, COLEC11, COLEC12, COMMD7, COTL1, CPB2, CPE, CPNE1, CRELD1, CRIPTO, CRISP3, CRK, CRLF2, CRP, CRTAM, CRYZL1, CSF1, CSF1R, CSF2, CSF3, CSF3R, CSK, CSNK2A1, CSRP3, CST1, CST2, CST3, CST4, CST5, CST6, CST7, CTF1, CTLA4, CTSA, CTSB, CTSC, CTSD, CTSE, CTSF, CTSG, CTSH, CTSS, CTSV, CTSZ, CX3CL1, CXCL1, CXCL10, CXCL11, CXCL12, CXCL13, CXCL16, CXCL5, CXCL6, CXCL8, CXCL9, CYCS, CYP3A4, DAPK2, DBNL, DCN, DCTN2, DCTPP1, DDC, DDR1, DDR2, DDX19B, DHH, DIABLO, DKK1, DKK3, DKK4, DKKL1, DLL1, DLL4, DNAJB1, DNAJC19, DPP7, DPT, DSC2, DSC3, DSCAM, DSG1, DUSP3, DYNLL1, DYNLRB1, DYRK3, ECE1, ECM1, EDA, EDA2R, EDAR, EEF1B2, EFEMP1, EFNA2, EFNA3, EFNA4, EFNA5, EFNB1, EFNB2, EFNB3, EGF, EGFR, EHMT2, EIF4A3, EIF4EBP2, EIF4G2, EIF4H, EIF5, EIF5A, ELANE, ENG, ENO1, ENO2, ENPP7, ENTPD1, ENTPD3, ENTPD5, EPB41, EPHA1, EPHA10, EPHA2, EPHA3, EPHA5, EPHB2, EPHB4, EPHB6, EPO, EPOR, EPS15L1, ERAP1, ERBB2, ERBB3, ERBB4, EREG, ERP29, ESAM, ESD, ESM1, ESR1, ETHE1, F10, F11, F2, F3, F5, F7, F9, FABP1, FABP3, FABP5, FAM107A, FAM107B, FAM3B, FAM3D, FAP, FAS, FASLG, FCAR, FCER2, FCGR1A, FCGR2A, FCGR2B, FCGR3B, FCN1, FCN2, FCN3, FCRL3, FER, FETUB, FGF1, FGF10, FGF12, FGF16, FGF17, FGF18, FGF19, FGF2, FGF20, FGF23, FGF4, FGF5, FGF6, FGF7, FGF8, FGF9, FGFR1, FGFR2, FGFR3, FGFR4, FGG, FGR, FLRT1, FLRT2, FLRT3, FLT3, FLT3LG, FLT4, FN1, FOLH1, FRZB, FST, FSTL1, FSTL3, FTCD, FUT3, FUT5, FYN, GAPDH, GAS1, GCG, GCKR, GDF11, GDF15, GDF2, GDF5, GDF9, GDI2, GDNF, GFAP, GFRA1, GFRA2, GFRA3, GH1, GHR, GHRL, GNLY, GNS, GOT1, GP1BA, GP6, GPC2, GPC3, GPC5, GPC6, GPD1, GPI, GPNMB, GPT, GRAP2, GRB2, GREM1, GRK2, GRN, GRP, GSN, GSTA3, GSTP1, GZMA, GZMB, GZMH, H1-2, H2AC25, H2AZ1, H2BC21, H3C1, HAAO, HAMP, HAPLN1, HAT1, HAVCR2, HBEGF, HCK, HDAC8, HDGFL2, HEMK2, HGF, HGFAC, HHLA2, HIBADH, HIF1A, HINT1, HIPK3, HJV, HK1, HK2, HMGB1, HMGCR, HMGN1, HMOX2, HNRNPA2B1, HNRNPAB, HNRNPK, HP, HPGD, HPX, HRG, HS6ST1, HSD17B1, HSD17B10, HSP90AB1, HSPA1A, HSPA8, HSPB1, HSPD1, HTRA2, IBSP, ICAM1, ICAM2, ICAM3, ICAM5, ICOS, ICOSLG, IDE, IDS, IDUA, IFNA10, IFNA2, IFNA7, IFNAR1, IFNB1, IFNG, IFNGR1, IFNGR2, IFNL1, IFNL2, IGF1, IGF1R, IGF2R, IGFBP1, IGFBP2, IGFBP3, IGFBP4, IGFBP5, IGFBP6, IGFBP7, IL10, IL10RA, IL10RB, IL11, IL12RB1, IL12RB2, IL13, IL13RA1, IL15RA, IL16, IL17A, IL17B, IL17D, IL17F, IL17RA, IL17RB, IL17RC, IL17RD, IL18BP, IL18R1, IL18RAP, IL19, IL1A, IL1B, IL1R1, IL1R2, IL1RAP, IL1RAPL2, IL1RN, IL2, IL20, IL20RA, IL22, IL22RA1, IL22RA2, IL23R, IL24, IL25, IL27RA, IL2RA, IL2RG, IL3, IL33R, IL34, IL36A, IL36B, IL36R, IL37, IL3RA, IL4, IL4R, IL5, IL5RA, IL6, IL6R, IL6ST, IL7, IL7R, IL9, IMPDH1, IMPDH2, ING1, INHBA, INS, INSR, IRF1, ISG15, ISLR2, ITIH4, JAG1, JAG2, JAK2, JAM2, JAM3, JAML, JUN, KAT6A, KDR, KEAP1, KIF23, KIR2DL4, KIR3DL2, KIR3DS1, KIRREL3, KIT, KLK11, KLK12, KLK13, KLK14, KLK3, KLK4, KLK5, KLK6, KLK7, KLK8, KLKB1, KLRF1, KLRK1, KNG1, KPNA2, KPNB1, KRAS, KREMEN2, KRT18, KYNU, L1CAM, LAG3, LAYN, LBP, LCK, LCMT1, LCN2, LCORL, LDHB, LDLR, LEP, LEPR, LGALS2, LGALS3, LGALS3BP, LGALS4, LGALS7, LGALS8, LGALS9, LGMN, LIFR, LILRB1, LILRB2, LIN7B, LMAN2, LMNB1, LPO, LRIG3, LRP1, LRP1B, LRP8, LRPAP1, LRRK2, LRRTM1, LRRTM3, LSAMP, LTA, LTA4H, LTBP4, LTBR, LTF, LUM, LY86, LY9, LYN, LYPD3, LYVE1, LYZ, MAP2K1, MAP2K2, MAP2K3, MAP2K4, MAPK1, MAPK11, MAPK12, MAPK13, MAPK14, MAPK3, MAPK8, MAPK9, MAPKAPK2, MAPKAPK3, MAPKAPK5, MAPT, MASP1, MATK, MATN2, MATN3, MB, MBD4, MBL2, MCL1, MDH1, MDK, MDM2, MED1, MEPE, MET, METAP1, METAP2, MFGE8, MFRP, MIA, MICA, MICB, MIF, MMEL1, MMP1, MMP10, MMP12, MMP13, MMP14, MMP16, MMP17, MMP2, MMP3, MMP7, MMP8, MMP9, MPL, MPO, MRC1, MRC2, MSLN, MSN, MSR1, MST1, MST1R, MSTN, MUC1, MYBPC1, MYC, NAAA, NACA, NAGK, NAMPT, NANOG, NAPA, NBL1, NCAM1, NCK1, NCR1, NCR2, NCR3, NEGR1, NGF, NID1, NID2, NLGN4X, NME1, NME2, NMT1, NOG, NOTCH1, NOTCH2, NOTCH3, NPPA, NPPB, NR1D1, NR3C1, NRCAM, NRG1, NRG4, NRP1, NRXN1, NRXN3, NSFL1C, NTF3, NTF4, NTN1, NTN4, NTRK1, NTRK2, NTRK3, NUDCD3, NXPH1, OAS1, OCIAD1, OLFM4, OLR1, OMD, OPCML, OSM, P4HB, PA2G4, PAFAH1B2, PAK3, PAK5, PAK6, PAPPA, PARK7, PCNA, PCSK7, PCSK9, PDCD1LG2, PDE11A, PDE1A, PDE2A, PDE3A, PDE4D, PDE5A, PDE7A, PDE9A, PDGFA, PDGFB, PDGFC, PDGFRA, PDGFRB, PDIA3, PDK1, PDPK1, PDXK, PDXP, PEBP1, PECAM1, PES1, PEX5, PF4, PFDN5, PGAM1, PGD, PGF, PGK1, PGLYRP1, PGM1, PI3, PIANP, PIAS4, PIGR, PIK3CG, PIM1, PKM, PLA2G10, PLA2G1B, PLA2G2A, PLA2G2E, PLA2G5, PLA2G7, PLAT, PLAU, PLAUR, PLCG1, PLG, PLK1, PLXNB2, PLXNC1, POMC, PON1, POR, POSTN, PPA1, PPBP, PPIA, PPIB, PPID, PPIE, PPIF, PPP3R1, PPY, PRDX1, PRDX5, PRDX6, PRKACA, PRKCA, PRKCB, PRKCD, PRKCG, PRKCI, PRKCQ, PRKCZ, PRL, PRLR, PROC, PROK1, PROS1, PRSS1, PRSS2, PRSS22, PRSS27, PRSS3, PRTN3, PSMA1, PSMA2, PSMA6, PSMD7, PSME1, PSME3, PSPN, PTEN, PTGS2, PTH, PTHLH, PTK2, PTK6, PTN, PTPN1, PTPN11, PTPN2, PTPN6, PYY, RAC1, RAC3, RAD51, RAN, RARRES2, RASA1, RB1, RBM39, RBP4, REG1A, REG4, RELT, REN, RET, RETN, RGMA, RGMB, RNASEH1, RNF43, ROBO2, ROBO3, ROR1, RPS27A, RPS3, RPS3A, RPS6KA3, RPS6KA5, RPS7, RPSA, RSPO2, RSPO3, RSPO4, RTN4R, RXFP1, S100A12, S100A4, S100A6, S100A7, S100A9, SAA1, SBDS, SCARB2, SCARF1, SCARF2, SCGB2A1, SCT, SECTM1, SELE, SELL, SELP, SEMA3A, SEMA3E, SEMA5A, SEMA6A, SEMA6B, SERPINA1, SERPINA10, SERPINA3, SERPINA4, SERPINA5, SERPINA6, SERPINA7, SERPINC1, SERPIND1, SERPINE1, SERPINE2, SERPINF1, SERPINF2, SERPING1, SET, SEZ6L2, SFN, SFRP1, SFTPD, SGTA, SH2D1A, SHBG, SHC1, SHH, SIGLEC1, SIGLEC14, SIGLEC6, SIGLEC7, SIGLEC9, SIRPA, SIRT2, SKP1, SLAMF6, SLAMF7, SLC25A18, SLITRK1, SLITRK5, SLPI, SMAD2, SMAD3, SMOC1, SMPDL3A, SNAP25, SNCA, SNRPF, SNX4, SOD1, SOD2, SOD3, SORCS2, SOST, SPARC, SPARCL1, SPHK1, SPHK2, SPINT1, SPINT2, SPOCK1, SPOCK2, SPON1, SPP1, SPTAN1, SRC, SSRP1, SST, STAB2, STAT1, STAT3, STAT6, STC1, STIP1, STK16, STK17B, STUB1, STX1A, SUMO3, SYNCRIP, TACSTD2, TAGLN2, TBK1, TBP, TEC, TEK, TF, TFF1, TFF2, TFF3, TFPI, TG, TGFB1, TGFB2, TGFB3, TGFBI, TGFBR2, TGFBR3, TGM3, THBS1, THBS2, THBS4, THPO, TIE1, TIMP1, TIMP2, TIMP3, TK1, TKT, TLR2, TLR4, TMPRSS15, TNC, TNF, TNFAIP6, TNFRSF10A, TNFRSF10B, TNFRSF10D, TNFRSF11A, TNFRSF11B, TNFRSF12A, TNFRSF13B, TNFRSF13C, TNFRSF14, TNFRSF17, TNFRSF18, TNFRSF19, TNFRSF1A, TNFRSF1B, TNFRSF21, TNFRSF4, TNFRSF6B, TNFRSF8, TNFRSF9, TNFSF11, TNFSF12, TNFSF13B, TNFSF14, TNFSF15, TNFSF18, TNFSF4, TNFSF8, TNFSF9, TNNI2, TNNI3, TNNT2, TOP1, TP53, TPI1, TPM1, TPM2, TPM4, TPO, TPSB2, TPSG1, TPT1, TSLP, TXNDC12, TYK2, TYMS, TYRO3, UBB, UBC, UBE2G2, UBE2I, UBE2L3, UBE2N, UCHL1, UFC1, UFM1, ULBP1, ULBP2, ULBP3, UNC5C, UNC5D, USP25, VAV1, VCAM1, VEGFA, VEGFC, VEGFD, VIP, VSIR, VTA1, VTN, VWF, WFIKKN1, WFIKKN2, WIF1, WNK3, WNT7A, XCL1, XPNPEP1, XRCC6, YES1, YWHAB, YWHAE, YWHAQ, YWHAZ, ZAP70, ZNRF3
